Paper: PMC8633305
Gene lists read by software from the paper's tables and supplementary files (Rummagene). Names were converted to human gene symbols, whatever the organism studied; row order is not kept.

Column: Table_1.XLSX-Mo_vit_vs_Mo_control_FC1_5_P0_0-Gene_Symbol
Caption: of 233 DEGs were observed in vitrified morulae in comparison with to control morulae (**Supplementary Table 1**)  List of differentially expressed genes (DEGs) in vitrified-warmed morulae compared to the fresh control embryos. DEGs were identified from transcriptome analysis using different fold-change value of 1.5 and an unadjusted P-value of 0.05  Click here for additional data file
Genes (180): PRRG4 GPM6B MARCHF8 BBX PIP5K1A KCNIP4 SCOC SLC30A6 PEG10 SRP72 RAP1GDS1 ZPBP MN1 TFRC MRPL15 PM20D2 SPCS3 TMEM45A TCEA1 TEX9 RBM26 SLC35G1 LPAR3 HPS3 STAMBPL1 PBX2 NRIP1 SLC25A20 SFN LRSAM1 ASAP1 TSPAN1 CASQ2 PDK3 ANXA8 ING2 TTC39C ANGPT2 RAB38 FAT1 HACD4 SCN2A UBE2K FAS FAM43A EMILIN2 SCRN1 GNG11 AHCYL2 SKA2 NEK2 ZCCHC10 POSTN ANAPC5 PPP3CB MAL2 C1D SLC31A2 ARAP2 RHOBTB3 TMEM98 ZSWIM6 PECAM1 LYST ABHD13 SRSF6 RNF145 SC5D ALDH1B1 GAS1 LIMCH1 RB1 PYGM P2RX7 ZP2 ZNF24 DECR1 TENT5A ATP1B1 INSM1 SPAM1 MT1A CD55 IKBIP ZC3HAV1 ALPL NAP1L3 WDR41 PARD6G PLEKHB1 HCN3 CSTF2 ZNF786 EMB SALL2 ESCO1 LRP6 ENPP1 SNTB2 PROM1 B3GNT5 SH3BP5 FPGT STRBP TENM4 JAG1 RBMX ENOX2 SMCHD1 PELI2 SSB ZNF674 IFI44L ELOVL7 MYO18A TWSG1 MTMR11 C1S ZFX SYDE2 HAAO GPC4 XK STARD3NL CDCA7L TDRD7 TP53INP1 APBB2 SIX4 ALDOB MBNL3 UBFD1 ID3 RAD1 CALCR MANBAL SNRNP40 PSME3 ELOVL1 CFL2 ZNF292 SPRED1 NMRAL1 DNAAF10 PHTF2 ALKBH6 HOXA3 MLF1 ELAVL2 MAN1C1 MED19 AFF4 WDR35 HSPA2 BNIP3L HSDL1 TRDMT1 GPD1 PTGR1 TET3 AKR1A1 HEXA FAM151A RNF144B USP47 ADO SLC25A46 PLA2G7 DCLK1 SYNE2 PRKAA1 MYLIP IGDCC4 OTUD5 KLHDC9 ART3 ACAT2 MAFB COX7C RFX7
